Paper: PMC9869516
Source: Rummagene, which extracts columns of genes from supplementary tables. Genes are given as human symbols even where the study used another organism, and not in the table's order.

Column: 12967_2023_3897_MOESM1_ESM.docx-0-Target
Caption: Premix Ex Taq (Takara, Japan), and employed primer sequences as shown in Additional file **1**  Additional file 1: Table S1. Primers used in qRT-PCR analysis
Genes (8): CCL23, CCL3, CCR1, CCR4, CCR5, GAPDH, SIRT1, VIRMA
